Paper: PMC11293528
Gene lists read by software from the paper's tables and supplementary files (Rummagene). Names were converted to human gene symbols, whatever the organism studied; row order is not kept.

Column: mmc6.xlsx-Sheet1-gene_name
Genes (397): ABHD12, ABHD3, ACADVL, ADAM28, AGGF1, AKAP13, AKR1B1, ALAD, ALOX5, ANKRD13A, ANKRD44, ANKRD49, ANKZF1, AP2M1, APOBEC3G, APOL3, ARB2A, ARHGAP17, ARHGAP9, ARHGEF6, ARID4B, ARID5B, ARL5B, ARPC2, ARRB2, ATG16L1, ATG3, ATG4B, ATG7, ATP13A1, ATP5F1B, ATP6V0B, ATP6V1C1, ATXN7, B2M, BABAM2, BAZ1A, BBX, BCL2L13, BIN2, BIN3, BNIP3, BPGM, BSDC1, BTAF1, BUB3, C2CD5, C3orf38, C9orf72, CASP1, CASP4, CASP7, CAST, CCDC93, CCND3, CCPG1, CD2, CD38, CD3E, CD47, CD48, CD69, CD82, CFAP298, CFLAR, CHCHD3, CHD2, CHST11, CLDND1, CLEC7A, CLK1, CLK3, CMKLR1, CNOT4, COG5, COMMD3, CORO1A, CPSF3, CS, CSTF3, CTNNB1, CX3CR1, CYB5R4, CYTH4, DCAF1, DDX39A, DDX39B, DDX5, DLAT, DMAP1, DNAJB11, DNAJB6, DNAJC7, DNMT1, DTNBP1, DYNC1LI2, ECPAS, EDEM1, EFCAB14, EHMT2, EIF2A, EIF2B1, EIF3M, EPB41, EPC1, EPHX2, ERN1, ERP44, ETNK1, EVL, EWSR1, EXOC7, EXOSC8, FAF2, FBXO7, FGFR1OP2, FICD, FKBP1A, FLOT2, FYN, GABARAPL1, GALNT2, GAS7, GBP1, GBP5, GDI1, GIT2, GMPR2, GOLGA1, GOLT1B, GPAT4, GPCPD1, GSDMD, GTF3A, GUF1, GZMB, HDAC6, HIF1A, HLA-DMA, HLA-DPA1, HMGB1, HMGN1, HNRNPA1, HNRNPA2B1, HNRNPC, HNRNPDL, HNRNPLL, HSP90B1, HSPD1, HSPH1, IDI1, IL7R, IP6K2, IPO9, IPPK, ISCU, JADE1, JAML, JARID2, KANK1, KCNAB2, KDM2B, KDM6A, KIF22, KIFBP, KLF6, KYNU, LDLRAD4, LGALS3BP, LGALS8, LIMS1, LIPA, LNPEP, LPCAT1, LPGAT1, LRCH1, LRRFIP1, LUC7L2, LUC7L3, MAEA, MAGED2, MANBA, MARCHF1, MARCHF5, MARCHF6, MAX, MCM7, MCMBP, MDH1, METTL15, MFSD6, MGAT1, MIA3, MICU2, MIER1, MLEC, MLLT6, MRM2, MRPS6, MTCH1, MYD88, MYL12A, NADSYN1, NAGA, NAT9, NCBP2, NCBP3, NCF4, NCK1, NCOA7, NDUFS2, NDUFV1, NELL2, NEMP1, NFE2L1, NFE2L2, NFKB1, NFKBIA, NGDN, NHERF1, NHLRC3, NOAZFP, NONO, NSMCE4A, NT5C3A, NUMA1, OAS1, OGA, OXA1L, OXCT1, OXR1, PALM2AKAP2, PAPSS1, PARP12, PDCD6, PDCD6IP, PDE4DIP, PDK1, PEF1, PFN1, PHF20L1, PIGG, PIK3AP1, PIK3R5, PLXNC1, PML, PNISR, PPP1R18, PPP3CC, PRKAG2, PRKCQ, PRPF38B, PSMA4, PSMC1, PSMC5, PSMD6, PSMD7, PSME2, PSMF1, PTCD3, PTPN1, PTPRC, PYCR2, RAB11B, RABGAP1L, RASGRP2, RBM17, RBM19, RBM22, RBM39, RBM5, RDH11, RFFL, RGS2, RHOT2, RNF13, RNF166, RNF168, RNFT1, RORA, RPRD1A, RSU1, RTF2, RTN4, RUNX3, SARS1, SBDS, SCARB2, SCPEP1, SDR39U1, SESN1, SF1, SF3B1, SF3B2, SFT2D1, SH2D2A, SH2D3C, SH3KBP1, SHISA5, SIGMAR1, SKP1, SLC11A2, SLC25A5, SLC35A2, SLC39A8, SLC5A6, SLC6A6, SMARCA2, SNRNP70, SNRPA1, SNX2, SNX3, SORL1, SPATA13, SPCS3, SRGAP2C, SRRT, SRSF1, SRSF2, SRSF7, SSB, SSU72, ST3GAL1, STAMBPL1, STK25, STK4, SUGP1, SUGP2, SUN2, SUPT7L, SYMPK, SYNCRIP, SYNE1, TAP1, TAP2, TBC1D10A, TIAM1, TIGIT, TIMCC, TIMMDC1, TLE4, TLR1, TMEM123, TMEM138, TNFAIP3, TNFAIP8, TOR1B, TRAK2, TRIM38, TRIP11, TSC22D1, TSC22D3, TSG101, TTC14, UBE2E3, UBE2J1, UBE2Z, UBXN4, UFM1, UGGT1, ULK3, UNC50, UQCC1, UROD, USP15, USP32, USPL1, UVRAG, VAC14, VCF1, VDAC3, VMA22, VMP1, VPS26C, VPS4A, VRK2, VTI1A, WBP2, WDR33, WSB1, WTAP, XPNPEP1, YBX1, YKT6, YWHAZ, ZAP70, ZDHHC20, ZEB2, ZFAND3, ZFP36L2, ZFR, ZNF148, ZNF207, ZNF24, ZNF776, ZRANB2, ZZZ3

Column: mmc7.xlsx-Sheet1-gene_name
Genes (741): ABCG1, ABHD12, ABHD3, ACADVL, ACBD5, ACP1, ACSL3, ADAM28, ADAR, ADD3, ADPGK, ADPRH, AFTPH, AGGF1, AGK, AGTPBP1, AKAP13, AKR1B1, ALAD, ALAS1, ALOX5, ANKRD12, ANKRD13A, ANKRD17, ANKRD44, ANKRD49, ANKZF1, AP2M1, APOBEC3G, APOL3, APP, ARAF, ARB2A, ARFGAP2, ARHGAP12, ARHGAP15, ARHGAP17, ARHGAP25, ARHGAP30, ARHGAP45, ARHGAP9, ARHGEF1, ARHGEF6, ARID4B, ARID5A, ARID5B, ARL15, ARL5B, ARPC2, ARRB2, ATG16L1, ATG3, ATG4B, ATG7, ATP13A1, ATP5F1B, ATP5F1C, ATP6V0B, ATP6V1C1, ATP6V1H, ATP9B, ATXN7, B2M, BABAM1, BABAM2, BAK1, BAZ1A, BBX, BCCIP, BCL2L13, BIN2, BIN3, BNIP2, BNIP3, BPGM, BSDC1, BTAF1, BUB3, C1orf174, C2CD5, C3orf38, C9orf72, CAPZB, CASP1, CASP3, CASP4, CASP7, CAST, CBFB, CBLB, CBX3, CCDC50, CCDC93, CCND3, CCNG2, CCNL1, CCPG1, CCR2, CCR6, CD2, CD247, CD37, CD38, CD3E, CD47, CD48, CD58, CD69, CD82, CDC16, CDC42SE1, CDKAL1, CELF2, CEMIP2, CEP120, CERT1, CFAP298, CFLAR, CHCHD3, CHD2, CHST11, CLDND1, CLEC7A, CLK1, CLK3, CMKLR1, CNDP2, CNOT4, CNOT7, COG2, COG5, COMMD3, CORO1A, CPSF3, CPSF6, CREBZF, CRY1, CS, CSDE1, CSNK1A1, CSTF3, CTNNB1, CTNNBL1, CTSC, CUL4B, CX3CR1, CXCL8, CYB561A3, CYB5B, CYB5R4, CYLD, CYTH1, CYTH4, DCAF1, DCAF6, DCTN4, DCUN1D4, DDX17, DDX39A, DDX39B, DDX3Y, DDX5, DENND4C, DERL2, DGKA, DHX15, DIAPH2, DKC1, DLAT, DMAP1, DNAJB11, DNAJB4, DNAJB6, DNAJC7, DNMT1, DOCK8, DOK1, DTNBP1, DYM, DYNC1LI2, ECE1, ECPAS, EDARADD, EDEM1, EEF1AKMT3, EFCAB14, EHMT2, EIF1, EIF2A, EIF2B1, EIF2B5, EIF3M, EIF4A3, EIF4E2, ELMO1, ELMO2, ELOVL5, ENO1, EPB41, EPC1, EPHX2, ERAP1, ERBIN, ERMARD, ERN1, ERP44, ETNK1, ETS1, EVL, EWSR1, EXOC1, EXOC7, EXOSC8, EZR, FAF2, FAM177A1, FAM222B, FBXO3, FBXO38, FBXO7, FCGR3A, FCGRT, FEM1B, FGFR1OP2, FGR, FICD, FKBP1A, FLOT2, FNBP1, FNDC3A, FYB1, FYN, FYRD1, G3BP2, GABARAPL1, GABPA, GALNT2, GALNT7, GAS7, GBP1, GBP2, GBP4, GBP5, GCA, GCH1, GDI1, GIT2, GK, GMPR2, GNLY, GOLGA1, GOLT1B, GOSR2, GPAT4, GPCPD1, GPNMB, GRAMD1A, GSDMD, GSN, GTF3A, GTF3C2, GTPBP4, GUF1, GZMB, HDAC1, HDAC6, HDHD5, HDLBP, HERC4, HERPUD2, HIF1A, HIPK3, HLA-DMA, HLA-DPA1, HM13, HMGB1, HMGN1, HNRNPA1, HNRNPA2B1, HNRNPA3, HNRNPC, HNRNPDL, HNRNPF, HNRNPLL, HP1BP3, HPS5, HS3ST3B1, HSP90B1, HSPD1, HSPH1, ICAM3, IDI1, IKBKB, IKBKE, IKBKG, IKZF1, IL7R, INTS6L, IP6K2, IPCEF1, IPO5, IPO9, IPPK, IRF2, IRF8, ISCU, ITFG1, JADE1, JAML, JARID2, JCHAIN, KANK1, KCNAB2, KDM2B, KDM5D, KDM6A, KHNYN, KIF22, KIFBP, KLF6, KXD1, KYNU, L3MBTL2, LBH, LCOR, LDHA, LDLRAD4, LGALS3BP, LGALS8, LIG4, LILRB1, LIMS1, LIPA, LITAF, LMBR1, LMBRD1, LNPEP, LPCAT1, LPGAT1, LPIN1, LRCH1, LRRC8C, LRRFIP1, LUC7L2, LUC7L3, MAEA, MAGED2, MANBA, MAP3K7, MAP3K8, MAPKAP1, MARCHF1, MARCHF5, MARCHF6, MARCHF8, MAX, MBNL1, MBTPS1, MCFD2, MCM7, MCMBP, MCRS1, MCTP2, MDH1, METTL15, METTL17, MFSD6, MGAT1, MIA3, MICU2, MIER1, MLEC, MLKL, MLLT6, MRM2, MRPS6, MRPS9, MS4A1, MS4A7, MTCH1, MTERF2, MTNAP1, MVP, MX1, MYD88, MYL12A, NADK, NADSYN1, NAGA, NAT9, NCALD, NCBP2, NCBP3, NCF4, NCK1, NCOA4, NCOA7, NDUFS2, NDUFV1, NEDD9, NELL2, NEMP1, NFE2L1, NFE2L2, NFKB1, NFKBIA, NGDN, NHERF1, NHLRC3, NKTR, NLRC5, NOAZFP, NONO, NOP2, NOP56, NSMCE4A, NT5C3A, NUDT4, NUMA1, NXT2, OAS1, OGA, OPA1, OPTN, OS9, OSBPL9, OXA1L, OXCT1, OXR1, PAK1, PALM2AKAP2, PAM, PAPSS1, PARP12, PARP8, PCGF5, PCSK7, PDCD6, PDCD6IP, PDE4DIP, PDK1, PECAM1, PEF1, PEX19, PFN1, PHF20L1, PHF6, PHKB, PHYKPL, PI4KB, PICALM, PIGG, PIK3AP1, PIK3R5, PIM2, PKN2, PLEKHA1, PLIN2, PLXNC1, PML, PNISR, PPP1R18, PPP2R5C, PPP3CC, PPTC7, PRKAG2, PRKCQ, PRMT2, PRPF38B, PRPSAP1, PSMA4, PSMC1, PSMC5, PSMD6, PSMD7, PSME2, PSMF1, PSPC1, PSTPIP2, PTCD3, PTK2B, PTPN1, PTPN4, PTPRC, PUM1, PUM2, PYCR2, RAB11B, RAB31, RABGAP1L, RAD23A, RALGAPA1, RALGDS, RAN, RASGRP2, RASSF2, RBM17, RBM19, RBM22, RBM39, RBM4B, RBM5, RCBTB2, RCOR3, RDH11, RELCH, RFFL, RGS1, RGS2, RHOT1, RHOT2, RIOX2, RIPK1, RIPK3, RNASET2, RNF13, RNF145, RNF166, RNF168, RNF216, RNF34, RNF38, RNF6, RNFT1, RNH1, RNPS1, RORA, RPRD1A, RSU1, RTF2, RTN4, RUNX3, RUSF1, SARS1, SART3, SBDS, SCAF4, SCARB2, SCPEP1, SCYL2, SDR39U1, SEC22B, SEC31A, SECISBP2L, SEMA4D, SEPTIN9, SERINC5, SESN1, SETDB1, SF1, SF3B1, SF3B2, SFT2D1, SFT2D2, SGMS1, SH2D2A, SH2D3C, SH3KBP1, SHFL, SHISA5, SHQ1, SIAH1, SIGMAR1, SIRPA, SKP1, SLC11A2, SLC20A1, SLC25A5, SLC31A2, SLC35A2, SLC35A5, SLC39A8, SLC41A1, SLC43A3, SLC44A1, SLC5A6, SLC6A6, SMAP2, SMARCA2, SMC3, SMYD2, SNRNP70, SNRPA1, SNX14, SNX19, SNX2, SNX3, SNX9, SORL1, SPATA13, SPCS3, SPEN, SPIDR, SPTAN1, SRGAP2C, SRI, SRP72, SRP9, SRRT, SRSF1, SRSF10, SRSF2, SRSF7, SS18, SSB, SSU72, ST3GAL1, ST6GAL1, STAG2, STAMBPL1, STAT5A, STAT6, STK25, STK4, STRAP, STT3B, STX6, SUGP1, SUGP2, SUN2, SUPT20H, SUPT7L, SYK, SYMPK, SYNCRIP, SYNE1, SYNRG, TACC3, TAP1, TAP2, TBC1D1, TBC1D10A, TBC1D22A, TBC1D23, TCP1, TDG, TENT2, TFG, THAP6, TIA1, TIAM1, TIGIT, TIMCC, TIMELESS, TIMMDC1, TLE4, TLR1, TMEM123, TMEM138, TMEM165, TMEM175, TMEM41B, TNFAIP3, TNFAIP8, TNFRSF25, TNPO1, TOPORS, TOR1B, TPP2, TRAF3IP3, TRAK2, TRIM21, TRIM22, TRIM27, TRIM38, TRIM5, TRIP11, TSC22D1, TSC22D3, TSG101, TSSC4, TTC14, TTC17, TTC38, TUBGCP3, TVP23B, UBA3, UBAC2, UBE2A, UBE2E3, UBE2G2, UBE2J1, UBE2Z, UBXN4, UFM1, UGGT1, ULK3, UNC119, UNC13D, UNC50, UQCC1, UROD, USP15, USP32, USPL1, UVRAG, UXS1, VAC14, VCF1, VDAC2, VDAC3, VMA22, VMP1, VPS26C, VPS4A, VRK2, VRK3, VTI1A, WAS, WBP2, WDR33, WDR7, WDR75, WSB1, WTAP, XBP1, XPNPEP1, YBX1, YKT6, YPEL2, YWHAZ, ZAP70, ZBTB17, ZBTB2, ZBTB38, ZC3H15, ZDHHC20, ZDHHC7, ZEB2, ZFAND3, ZFAND5, ZFP36L2, ZFR, ZNF148, ZNF207, ZNF24, ZNF468, ZNF622, ZNF776, ZRANB2, ZZZ3

Column: mmc8.xlsx-Sheet1-display_name; mmc21.xlsx-Sheet1-display_name
Genes (65): ANGPT2, ANPEP, ANXA1, ANXA2, ANXA5, CCL2, CCL24, CCL3, CCL3L3, CCL5, CCL7, CCL8, CFB, CHI3L1, CHID1, CTSB, CTSC, CTSH, CTSL, CTSS, CTSZ, CXCL1, CXCL10, CXCL2, CXCL3, CXCL5, CXCL8, CXCL9, FLT1, GNS, GZMA, GZMB, IFNG, IGF2R, IL1RN, IL6, IL7R, INHBA, ITGAM, ITGAX, ITGB2, KSR1, LAMC1, LCN2, LGALS3BP, LILRA1, LILRB2, LRP1, LTF, LYZ, MMP9, MNDA, MPO, NAMPT, OSM, PRF1, PTX3, S100A9, SERPINA1, SERPINB2, SNX9, TNFAIP6, TNFRSF1B, VIM, VWF

Column: mmc8.xlsx-Sheet1-query_term; mmc21.xlsx-Sheet1-query_term
Genes (64): ANGPT2, ANPEP, ANXA1, ANXA2, ANXA5, CCL2, CCL3, CCL3L1, CCL5, CCL7, CCL8, CFB, CHI3L1, CHID1, CTSB, CTSC, CTSH, CTSL, CTSS, CTSZ, CXCL1, CXCL10, CXCL2, CXCL3, CXCL5, CXCL8, CXCL9, FLT1, GNS, GZMA, GZMB, IFNG, IGF2R, IL1RN, IL6, IL7R, INHBA, ITGAM, ITGAX, ITGB2, KSR1, LAMC1, LCN2, LGALS3BP, LILRA1, LILRB2, LRP1, LTF, LYZ, MMP9, MNDA, MPO, NAMPT, OSM, PRF1, PTX3, S100A9, SERPINA1, SERPINB2, SNX9, TNFAIP6, TNFRSF1B, VIM, VWF

Column: mmc15.xlsx-Sheet1-gene_name
Genes (158): ABHD3, ACADVL, ANKRD13A, ANKRD49, ANKZF1, APOBEC3G, ARHGAP9, ARHGEF6, ARID4B, ARID5B, ARPC2, ARRB2, ATG4B, ATP13A1, ATXN7, BBX, BCL2L13, BIN3, BTAF1, CASP4, CCND3, CD2, CD3E, CD47, CD48, CD82, CFAP298, CHD2, CHST11, CLDND1, COMMD3, CORO1A, CSTF3, CX3CR1, CYB5R4, CYTH4, DDX39A, DDX5, DLAT, DNAJC7, DNMT1, DTNBP1, EDEM1, EIF2A, EIF3M, EPC1, ERBIN, EVL, EWSR1, EXOC7, EXOSC8, FLOT2, FYN, GAS7, GBP1, GIT2, GPAT4, GPCPD1, GRAMD1A, HDAC6, HLA-DMA, HLA-DPA1, HNRNPA2B1, HNRNPDL, HSP90B1, IDI1, IL7R, IP6K2, ISCU, KANK1, KDM2B, KDM6A, KLF6, KYNU, LPCAT1, LUC7L, MDH1, MIA3, MICU2, MTCH1, MYD88, NCF4, NCOA7, NDUFS2, NFE2L2, NFKBIA, NONO, NT5C3A, PALM2AKAP2, PAPSS1, PARP12, PDCD6, PDCD6IP, PDE4DIP, PDK1, PEF1, PHF20L1, PIK3AP1, PLXNC1, PNISR, PPP1R18, PRKCQ, PSMA4, PSMC5, PSMD6, PSMD7, PSME2, PSMF1, PTCD3, PYCR2, RBM17, RBM22, RBM39, RBM5, RDH11, RFFL, RGS2, RNF13, RNF168, RNFT1, RORA, RUNX3, SBDS, SF3B1, SF3B2, SH2D2A, SHISA5, SNX2, SORL1, SSB, STK4, SYNE1, TAP1, TAP2, TIAM1, TIGIT, TLE4, TLR1, TNFAIP3, TNFAIP8, TRAK2, TRIM38, UBE2E3, UBE2Z, UBXN4, USP15, USP32, VAC14, VPS4A, WDR33, WSB1, XPNPEP1, ZDHHC20, ZEB2, ZFAND3, ZFP36L2, ZNF24, ZZZ3

Column: mmc18.xlsx-Sheet1-Gene_stable_ID
Genes (310): A2M, ACTB, ACTG1, ACTG2, ADA2, ADCY5, ADGRV1, AHCY, ALCAM, ALKBH6, ALMS1, AMDHD2, ANGPT2, ANGPTL2, ANKRD17, ANPEP, ANXA1, ANXA2, ANXA5, APOA1, APOB, APOC3, APOD, ARHGAP17, ARHGDIA, ARHGEF12, ARHGEF17, ATAD2B, ATL3, ATP6V1A, ATP6V1H, BLTP2, BMP15, C10orf90, C9, CAGE1, CALB1, CALD1, CALU, CAND1, CAP1, CAP2, CAPZA3, CARMIL1, CASP6, CCER2, CCL2, CCL22, CCL5, CCL7, CCL8, CCT3, CCT5, CCT6A, CDC42BPA, CDCA2, CFB, CHI3L1, CILP, CLTA, COL16A1, COL4A1, CSPG4, CSRP1, CTSB, CTSC, CTSH, CTSL, CTSS, CTSZ, CTTN, CXCL1, CXCL10, CXCL2, CXCL3, CXCL5, CXCL8, CXCL9, CYP2E1, DARS1, DCAF13, DENND4A, DHRS12, DHX40, DNM1L, DSP, ELOB, EMC3, ERC2, EXOSC9, F13A1, FAM110C, FAM184A, FGA, FGB, FGFR1OP2, FGL2, FHIP1B, FHL1, FHOD3, FLT1, FLT3LG, FN1, FYB1, G3BP2, GANAB, GAPDH, GMNN, GNS, GOLGA8B, GOSR2, GSE1, GZMA, GZMB, H1-2, H1-3, H3-3B, H3-7, H3C13, H3C4, H4C6, H6PD, HAPLN3, HBB, HBD, HCLS1, HDAC6, HINT1, HMGN1, HMGXB4, HNRNPK, HOMER3, HPSE2, HSPB1, HSPD1, HTATSF1, IFFO2, IFNA13, IFNG, IGF2R, IL17RB, IL1RN, IL4I1, IL6, IL7R, INHBA, ITGAM, ITGAX, ITGB2, ITM2B, JUP, KATNB1, KLRB1, KPNB1, KRT10, KRT13, KRT19, LAMC1, LAMP3, LARP1, LASP1, LCN2, LGALS1, LGALS3BP, LILRA1, LRGUK, LRP1, LTF, LYZ, MACO1, MAP7D2, MCC, MEX3C, MMP9, MNDA, MPO, MRI1, MRPL10, MSRB3, MTHFD1, MYCBPAP, MYH14, MYL12A, MYL9, MYO7B, NAAA, NAMPT, NAPG, NEK9, NEUROG2, NEXN, NF1, NFE2L1, NT5C, NUP210, OLFML2B, OR14I1, OR4S2, OSM, PABPN1, PACSIN1, PDCD11, PER1, PEX14, PFKP, PGAM5, PGGHG, PGK1, PGM2, PHIP, PIWIL4, PKHD1L1, PKM, PKP3, PLCL1, PLD2, POTEF, POTEI, PPEF1, PRDX5, PRF1, PRKCSH, PTK6, PTX3, PVR, PYGB, RAB18, RAB27B, RAB9B, RASAL1, RFESD, RNASEH2B, RP1L1, RPL38, RPL6, RPS16, RPSA, RUNDC3A, S100A9, SAMD13, SAMHD1, SCG3, SEC24C, SEPHS2, SERPINA1, SERPINB12, SERPINB2, SGTA, SH3D19, SLBP, SLC7A14, SMCR8, SNAPIN, SNCA, SNX19, SNX9, SP7, SPEN, SPRR1B, SPRY4, SPTAN1, ST18, SUGCT, SULT1A4, SYNM, TACC1, TATDN1, TBX2, TCF20, TCN2, TCP1, TGFBR3L, TIAM2, TLK1, TLN1, TLN2, TMCO1, TMEM107, TMEM232, TMSB10, TMSB4X, TNFAIP6, TNFRSF1B, TPM1, TPM2, TPM3, TREML1, TRIP12, TRPC4AP, TUBA1C, TUBA3E, TUBA4A, TUBA8, TUBB1, TUBB3, TYMP, USP36, VASP, VAT1L, VIM, VWF, WNT1, YARS1, YTHDC2, ZBTB8A, ZNF432, ZNF484, ZNF490, ZSCAN5B, ZYX

Column: mmc24.xlsx-Sheet1-Gene_stable_ID
Genes (46): A2M, ANXA1, ANXA2, ANXA5, CCL2, CCL22, CCL8, CHI3L1, CTSD, CTSH, CTSL, CXCL1, CXCL10, CXCL3, CXCL8, CXCL9, F13A1, FGL2, FTL, GZMB, HAPLN3, IFNG, IL1B, INHBA, ITGAX, LAMP3, LGALS3BP, LMNB1, LTF, MGAT5, MYL12A, NAMPT, OSM, P2RX4, PDIA3, PSME2, PVR, SERPINB2, SORL1, SPEN, TNFAIP6, TPM4, TUBB4B, TUBB6, VIM, VPS35L

Column: mmc25.xlsx-Sheet1-gene_name; mmc25.xlsx-Sheet1-Gene_stable_ID
Genes (7): B2M, CPSF3, DNAJB11, GZMB, HMGN1, MYL12A, PSME2
